Paper: PMC5768781
Gene lists read by software from the paper's tables and supplementary files (Rummagene). Names were converted to human gene symbols, whatever the organism studied; row order is not kept.

Column: 41467_2017_2595_MOESM5_ESM.docx-0-Human_DLBCL_Leading_Edge_Genes
Caption: investigated whether cytosine methylation was associated with altered gene expression. We performed RNAseq on Vav-Bcl**2**  Supplementary Data 2
Genes (229): ACAP3 ACTN4 AGAP3 ALDH1A3 ALDH1L1 ANO9 APP ARHGEF10L ARHGEF18 ARHGEF7 ARRB1 ARSA ATXN1 AUTS2 BCL2 BCR BIN1 C19orf38 C2 C3 CABLES1 CACNA2D4 CAMK2B CARD11 CBFA2T3 CCDC102A CCDC88C CCN5 CCND1 CDC42BPB CDC42BPG CDC42EP2 CDC42EP4 CDH23 CELF2 CELSR3 CERS4 CHST11 CHST15 CHTF18 CLCN7 CLEC16A CLIP2 CLTB CMIP CNST COL16A1 COL5A1 COL6A3 COL9A3 COMP CPNE5 CPNE7 CPXM2 CREB5 CTSD CTSW CTTN CYFIP1 DEF8 DFFB DHX58 DNAH1 DNAJC11 DOCK6 DOK3 DTNB DVL1 EEF1A2 EEF2K FBLN1 FBN1 FCHO1 FHOD3 FKBP10 FLNB FMNL1 FN1 FOXN3 FSTL5 GALNT6 GAREM1 GAS6 GDPD5 GFPT2 GLI2 GMDS GRAMD4 GRK5 H6PD HR HSPG2 ICOSLG IGFBP2 IGHMBP2 IKBKB IL12RB1 IL2RB IQCE IRF7 ITGAX ITGB2 ITGB5 ITPR2 KANK2 KCNAB2 KIFC3 KLHDC4 KLHL29 LHPP LMF1 LMNA LOC728743 LPCAT1 LRP1 LSP1 LTBP2 LTBP3 MAN2B2 MATK MEGF6 MGRN1 MIB2 MICAL1 MTA3 MXD4 MYH9 MYO15B MYO7B NCOR2 NCS1 NECTIN1 NEK6 NFATC1 NHERF2 NIBAN2 NLRP4 NOS3 NOTCH3 NPEPPS OBSL1 P2RX5 PADI2 PDGFRB PDLIM7 PIEZO1 PIK3R5 PIP5K1C PITPNC1 PLA2G4C PLEKHM1 PLXNA1 PLXND1 PREX1 PRKCA PRMT2IP PSAP PTK2 PTPRJ PTPRS RAB11FIP3 RAB40C RALB RASA3 RASGRP2 RECQL4 RELT RETREG3 RGS3 RIBC2 RIN2 RNF130 RNF166 RXRA SBF1 SCARB1 SEMA4D SERINC5 SERPINB6 SERPINF1 SFMBT2 SHANK3 SLC12A4 SLC23A2 SLC35F2 SLC7A5 SMAD3 SMPD3 SORL1 SPNS2 SPTBN5 SRC SREBF1 SREBF2 SSH2 STAB1 STAT5A SUOX SYDE1 TAGLN TBC1D8 TCF3 TENT4A TESK1 TGM2 TIAM2 TIE1 TLL2 TMEM129 TNFAIP2 TNFRSF1B TNFRSF25 TNFRSF4 TNK2 TNS1 TPCN2 TRIM8 TTYH3 UBASH3B UTRN VAV2 VCL WDR90 WDTC1 WHRN ZBTB48 ZHX2 ZNF423 ZNF516
